Paper: PMC4762627
Source: Rummagene, which extracts columns of genes from supplementary tables. Genes are given as human symbols even where the study used another organism, and not in the table's order.

Column: zjw3173.nxml--Gene
Caption: ratios in other states, are shown in Table I, Table II, Table III, and **Table IV**  Significantly altered proteins involved in NFE2L2 regulated oxidative species response. Pathway analysis identified the below proteins as significantly differentially expressed compared to control in one or more of the activation stages. All levels are shown across the treatment groups, proteins that were not observed are blank. Significantly differentially expressed (p < 0.05) proteins shown with asteriskCATDNAJC5DNAJC11FTH1GCLMGSRHMOX1MGST1PRDX1PRKCDSOD2SQSTM1TXNRD1
Genes (13): CAT, DNAJC11, DNAJC5, FTH1, GCLM, GSR, HMOX1, MGST1, PRDX1, PRKCD, SOD2, SQSTM1, TXNRD1
